Paper: PMC7885866
Gene lists read by software from the paper's tables and supplementary files (Rummagene). Names were converted to human gene symbols, whatever the organism studied; row order is not kept.

Column: main.nxml--Gene_Names
Caption: and for IL1A, IL1B, IL4, IL8, IL10, IL15, IL21, IL23 and TNFα were used (**Table 1**)  Primers used in the expression analyses of Bos taurus genes by RT-qPCRRPL19IL4RIL15RIL21RIL1AIL1BIL4IL8IL10IL15IL21IL23TNFα
Genes (10): RPL19, IL10, IL21, IL15, IL4R, IL4, IL1B, CXCL8, IL1A, IL21R
